Gene lists read by software from the paper's tables and supplementary files (Rummagene). Names were converted to human gene symbols, whatever the organism studied; row order is not kept.

Genes (9): CDKN1A, DDIT3, FOS, GAPDH, HSPA5, HSPA8, MAP1LC3B, MYC, RELA
Column: fimmu-14-1263988.nxml--Gene
Caption: and five upregulated genes and 24 downregulated genes were screened ( Figure 2A , **Table 2**)  The 29 DEARGs in OA cartilage tissues compared to healthy controlCDKN1ADDIT3SESN2FOSPPP1R15AVEGFADAPK2NAMPTCCL2BNIP3DIRAS3DNAJB9BAG3CDKN1BRELAULK1NRG2MAP1LC3BERO1LMYCPRKCQHSPA5PTK6BNIP3LIKBKEARSBHSPA8RGS19BIRC5

Genes (29): ARSB, BAG3, BIRC5, BNIP3, BNIP3L, CCL2, CDKN1A, CDKN1B, DAPK2, DDIT3, DIRAS3, DNAJB9, ERO1A, FOS, HSPA5, HSPA8, IKBKE, MAP1LC3B, MYC, NAMPT, NRG2, PPP1R15A, PRKCQ, PTK6, RELA, RGS19, SESN2, ULK1, VEGFA
Column: fimmu-14-1263988.nxml--Gene_symbol

Paper: PMC10711085
